Paper: PMC7935549
Gene lists read by software from the paper's tables and supplementary files (Rummagene). Names were converted to human gene symbols, whatever the organism studied; row order is not kept.

Column: fonc-10-591739.nxml--Unnamed_0
Caption: (GAB1) ( Figure 6A ). The regression coefficient of each gene was calculated ( **Table 2**)  Immune-related genes in the prognostic classifier associated with overall survival in the gene set enrichment datasetHazard ratioCXCL1F2RL1LTB4RGPR44ANGPTL5BMP5RETNLBMC1RPPARGC1APRKDCCEBPBSYPFGAB1
Genes (12): RETNLB, ANGPTL5, SYP, CEBPB, F2RL1, MC1R, LTB4R, CXCL1, PPARGC1A, PRKDC, BMP5, PTGDR2
